Paper: PMC3179892
Gene lists read by software from the paper's tables and supplementary files (Rummagene). Names were converted to human gene symbols, whatever the organism studied; row order is not kept.

Column: v1.xml-Table_1-Candidate_Biomarkers_Identified_via_Uniqueness_Criteria_and_Spectral_Count_analysis
Genes (15): APOC3, CHI3L1, CRYM, CTSD, DCD, FN1, KRT10, LRP2, PARK7, SERPINA5, SERPINB12, SERPINB3, SERPINF1, SOD3, VCAN
